Paper: PMC4287589
Gene lists read by software from the paper's tables and supplementary files (Rummagene). Names were converted to human gene symbols, whatever the organism studied; row order is not kept.

Column: 12864_2014_6787_MOESM13_ESM.xls-Additional-Table5-GENES
Caption: to Cuffdiff, 125 were up-regulated in BM-MSCs and 78 up-regulated in PL-MSCs (Additional file **13**)  Additional file 13: Table S5: Table containing the 203 genes differentially expressed between PL-MSC and BM-MSC and all the statistical parameters provided by the two methods (Cuffdiff and DEseq) applied to detect such genes. (XLS 122 KB)
Genes (186): ACAN, ADCY4, ADRA1D, ADRA2A, AHR, AKR1C2, AKR1C3, ALDH1A1, ALDH1A3, ANKRD1, ANKRD29, ARHGAP11A, AURKB, BMPER, C11orf87, C1QB, C1orf115, CA12, CACNA1H, CADM4, CALB2, CAPN6, CCBE1, CCN3, CD14, CD274, CDH4, CDK1, CDO1, CFD, COL5A3, COLEC12, COXFA4L2, CPXM1, CPXM2, CRISPLD1, CRLF1, CSF2RB, CST6, CSTA, CXCL16, CYGB, DCHS1, DDX3Y, DOK5, EBF3, EDNRB, ELOVL3, EN1, ENDOD1, ENPP1, ENPP4, ESM1, F3, FAM124A, FAM20A, FBN2, FCMR, FIBIN, FJX1, FNDC1, FOXC2, FOXF2, FOXL2, FOXL2NB, FUCA1, FZD1, G0S2, GALNT1, GALNT16, GALNT5, GAP43, GBP4, GGT5, GJC1, GNG11, GNG4, GPR37, GREM1, GYPC, HAPLN3, HAS1, HEYL, HHIPL1, HIC1, HMOX1, HOMER2, HRCT1, HTR1D, HTRA3, HUNK, ID4, IL19, INHBB, INHBE, INSYN1, IRX5, ITGA7, JAG1, KCNE4, KCNMB1, KCNN4, KIAA1671, KRT16, KRT34, LYPD6B, LYZ, MAF, MANF, MB21D2, MOCOS, MRAP2, MYBL2, MYH11, MYOM1, NGF, NID1, NMB, NPTX1, OLFM2, PABPC4L, PALM, PCOLCE2, PDE7B, PDGFB, PGF, PLCXD3, PLN, PLXNA2, PMAIP1, PODNL1, PPP1R14C, PPP1R3C, PRKAR2B, PRRX2, PSG1, PTGER2, PTGIS, PTTG1, PTX3, PWWP3B, RARRES2, RFLNB, RGCC, RIPK3, RNASE1, SACK1D, SALL1, SBSN, SBSPON, SERPINA3, SHISAL1, SIX1, SIX2, SLC43A2, SLC7A3, SMAD6, SMOC1, SNTA1, SRGN, SSTR1, STAP2, STEAP4, STK32B, TBX3, TCEAL7, TCIM, TENT5C, TGFB3, TIPE3, TM4SF20, TMEM119, TMSB15A, TNFSF18, TNFSF9, TOP2A, TOR4A, TRPC6, TSPAN11, TWIST2, VAT1L, VCAM1, VMO1, ZNF423, ZNF804A, ZPLD1

Column: 12864_2014_6787_MOESM13_ESM.xls-Additional-Table5-Unnamed_2
Genes (188): ACAN, ADCY4, ADRA1D, ADRA2A, AHR, AKR1C2, AKR1C3, ALDH1A1, ALDH1A3, ANKRD1, ANKRD29, ARHGAP11A, AURKB, BMPER, C11orf87, C1QB, C1orf115, CA12, CACNA1H, CADM4, CALB2, CAPN6, CCBE1, CD14, CD274, CDH4, CDK1, CDO1, CFD, COL5A3, COLEC12, COXFA4L2, CPXM1, CPXM2, CRISPLD1, CRLF1, CSF2RB, CST6, CSTA, CXCL16, CYGB, DCHS1, DDX3Y, DOK5, EBF3, EDNRB, ELOVL3, EN1, ENDOD1, ENPP1, ENPP4, ESM1, F3, FAM124A, FAM20A, FBN2, FCMR, FIBIN, FJX1, FNDC1, FOXC2, FOXF2, FOXL2, FOXL2NB, FUCA1, FZD1, G0S2, GALNT1, GALNT16, GALNT5, GAP43, GBP4, GGT5, GJC1, GNG11, GNG4, GPR37, GREM1, GYPC, HAPLN3, HAS1, HEYL, HHIPL1, HIC1, HLA-DQA1, HLA-DRB1, HMOX1, HOMER2, HRCT1, HTR1D, HTRA3, HUNK, ID4, IL19, INHBB, INHBE, INSYN1, IRX5, ITGA7, JAG1, KCNE4, KCNMB1, KCNN4, KIAA1671, KRT16, KRT34, LYPD6B, LYZ, MAF, MANF, MB21D2, MMP28, MOCOS, MRAP2, MYBL2, MYH11, MYOM1, NGF, NID1, NMB, NPTX1, OLFM2, PABPC4L, PALM, PCOLCE2, PDE7B, PDGFB, PGF, PLCXD3, PLN, PLXNA2, PMAIP1, PODNL1, PPP1R14C, PPP1R3C, PRKAR2B, PRRX2, PSG1, PTGER2, PTGIS, PTTG1, PTX3, PWWP3B, RARRES2, RFLNB, RGCC, RIPK3, RNASE1, SACK1D, SALL1, SBSN, SBSPON, SERPINA3, SHISAL1, SIX1, SIX2, SLC43A2, SLC7A3, SMAD6, SMOC1, SNTA1, SRGN, SSTR1, STAP2, STEAP4, STK32B, TBX3, TCEAL7, TCIM, TENT5C, TGFB3, TIPE3, TM4SF20, TMEM119, TMSB15A, TNFSF18, TNFSF9, TOP2A, TOR4A, TRPC6, TSPAN11, TWIST2, VAT1L, VCAM1, VMO1, ZNF423, ZNF804A, ZPLD1

Column: 12864_2014_6787_MOESM1_ESM.xls-Tab4A_TFBS_enriched_in_5271g-Unnamed_1
Caption: regions of the expressed genes were analysed exploring their DNA sequences from −2000 and −**1**  Additional file 1: Table S4.: File including two worksheets listing the TFBSs enriched (A) in the 5,271 genes of the MSC expressed signature and (B) in 135 genes of the MSC-TFs signature. Specific parameters (i.e. Z-score, FDR p-value) related to each run of the TF set analysis are detailed in the tables. (XLS 26 KB)
Genes (13): ARNT, EGR1, ELK1, ETS1, HES1, KLF4, MAX, MYC, NFYA, NFYB, SP1, USF1, VDR

Column: 12864_2014_6787_MOESM9_ESM.xls-104g_HK-Gene_Symbol; 12864_2014_6787_MOESM9_ESM.xls-104g_HK-Ensembl_Gene_ID
Caption: discovering 135 of them in the MSC footprint (Figure 4A; listed at Additional file **9**)  Additional file 9: Table S3: File including worksheets listing three functional gene-sets mapped to the MSC signature (104 HK-genes, 139 SC-genes and 135 TF-genes). (XLS 76 KB)
Genes (104): ACTB, ANXA11, ANXA2, ARF1, ARF3, ARF4, ARPC2, ATP5F1C, ATP5MC3, CALM1, CAP1, CAPNS1, CASC3, CLTA, COX4I1, COX7C, COX8A, EIF1, EIF3F, EIF4A2, ENO1, FUS, GAPDH, GPI, GPX4, HMGN2, HNRNPC, HNRNPK, HNRNPU, HSP90AA1, HSPA5, HSPD1, HYOU1, IFITM1, KARS1, LAMP1, LASP1, LDHA, LDHB, MACROH2A1, MCL1, MDH1, MGAT1, MLEC, MYH9, NAP1L1, NFKBIA, NONO, NUCLEOLIN, P4HB, PFDN5, PGK1, PRDX6, PRPF8, PSMB2, PSMB4, PTMA, PTP4A2, PTTG1IP, RPL10, RPL11, RPL18A, RPL21, RPL27, RPL28, RPL29, RPL32, RPL35, RPL35A, RPL37, RPL4, RPL7A, RPLP0, RPLP1, RPLP2, RPS10, RPS12, RPS15, RPS16, RPS19, RPS2, RPS24, RPS25, RPS3, RPS3A, RPS6, RPS9, SOD1, SYNGR2, TALDO1, TLE5, TMBIM6, TMED10, TPT1, TRIM28, UBA1, UBE2D3, UQCRC1, USP11, XBP1, YBX1, YWHAB, YWHAQ, YWHAZ

Column: 12864_2014_6787_MOESM9_ESM.xls-139g_SC-Gene_Symbol
Genes (137): AATF, AIMP2, ANXA2, APEX1, ARMC6, ATIC, BAK1, BCCIP, BRIX1, BYSL, CASP6, CASP9, CCND1, CEBPZ, CKS2, COIL, COPS6, CTBP2, DAZAP1, DCTPP1, ELAC2, ERCC5, EWSR1, EXOSC3, EXOSC9, FUBP1, FUS, GADD45A, GAR1, GEMIN6, GEMIN7, GMNN, GMPS, GNL3, GOT2, HAUS1, HDAC1, HDAC2, HNRNPAB, HNRNPK, HPRT1, HSPA14, HSPA9, HSPD1, HSPE1, HSPH1, ITGB3BP, KPNB1, LRIF1, LSM4, LSM6, LSM7, MBD2, MCM3, MCM5, MCM6, MNAT1, MRPS12, MSH2, MTHFD1, MYBBP1A, MYC, NACC1, NFKBIB, NME1, NME1-NME2, NOC2L, NOLC1, NOP56, NOP58, NTAQ1, NTHL1, NUCLEOLIN, PAK1, PCNA, PHB1, PHF10, PHGDH, PLSCR1, PMF1, PNN, POLD2, POLR1C, POLR1D, POP5, POP7, PPAN, PPID, PRMT5, PRNP, PSMA3, PSMA6, PSMD11, PSME3, PTMA, PXN, RBM14, RBPMS, RCHY1, RFC2, RFC4, RMND5B, RPA1, RPA2, RPP40, RUVBL1, SEPHS1, SET, SMARCAD1, SMARCC1, SMNDC1, SNRPA, SNRPB, SNRPC, SNRPD1, SNRPE, SP1, SRSF1, SRSF3, STIP1, STX3, STXBP3, SUMO1, SYNCRIP, TARBP2, TCOF1, TDP2, TPX2, TRIM28, UNC119, UNG, VASP, WDR33, WDR77, WEE1, WRAP73, XRCC5

Column: 12864_2014_6787_MOESM9_ESM.xls-139g_SC-Ensembl_Gene_ID
Genes (138): AIMP2, ANXA2, APEX1, ARMC6, ATIC, BAK1, BCCIP, BRIX1, BYSL, CASP6, CASP9, CCND1, CEBPZ, CKS2, COIL, COPS6, CTBP2, DAZAP1, DCTPP1, ELAC2, ERCC5, EWSR1, EXOSC3, EXOSC9, FUBP1, FUS, GADD45A, GAR1, GEMIN6, GEMIN7, GMNN, GMPS, GNL3, GOT2, HAUS1, HDAC1, HDAC2, HNRNPAB, HNRNPK, HPRT1, HSPA14, HSPA9, HSPD1, HSPE1, HSPH1, ITGB3BP, KPNB1, LRIF1, LSM4, LSM6, LSM7, MBD2, MCM3, MCM5, MCM6, MNAT1, MRPS12, MSH2, MTHFD1, MYBBP1A, MYC, NACC1, NFKBIB, NME1, NME2, NOC2L, NOLC1, NOP56, NOP58, NTAQ1, NTHL1, NUCLEOLIN, PAK1, PCNA, PHB1, PHF10, PHGDH, PLSCR1, PMF1, PNN, PNP, POLD2, POLR1C, POLR1D, POP5, POP7, PPAN, PPID, PRMT5, PRNP, PSMA3, PSMA6, PSMD11, PSME3, PTMA, PXN, RBM14, RBPMS, RCHY1, RFC2, RFC4, RMND5B, RPA1, RPA2, RPP40, RUVBL1, SEPHS1, SET, SMARCAD1, SMARCC1, SMNDC1, SNRPA, SNRPB, SNRPC, SNRPD1, SNRPE, SP1, SRSF1, SRSF3, STIP1, STX3, STXBP3, SUMO1, SYNCRIP, TARBP2, TCOF1, TDP2, TIMCC, TPX2, TRIM28, UNC119, UNG, VASP, WDR33, WDR77, WEE1, WRAP73, XRCC5

Column: 12864_2014_6787_MOESM9_ESM.xls-135g_TF-Gene_Symbol
Genes (135): AEBP2, ARNT, ATF1, ATF4, ATF7, BBX, BCL6, CDC5L, CEBPB, CEBPD, CEBPG, CEBPZ, CIC, CIZ1, CNBP, CREB3, CTCF, CXXC1, DEAF1, E2F4, EGR1, EGR2, ELF1, ELF4, ELK1, ELK3, EMX2, EPAS1, ETS1, FOS, FOSB, FOSL1, FOSL2, FOXK2, FOXP1, FUBP1, GPN1, GTF2I, HBP1, HDGF, HES1, HES4, HINFP, HSF1, HSF2, ID1, ID3, IRF1, IRF3, IRF9, JAZF1, JDP2, JUNB, JUND, KCMF1, KLF10, KLF16, KLF2, KLF4, KLF9, MAFF, MAFG, MAFK, MAX, MAZ, MEF2A, MEIS3, MIER1, MKX, MLX, MYC, NFIL3, NFIX, NFX1, NFYA, NFYB, NFYC, NPAS2, NR1D1, NR1H2, NR1H3, NR2C1, NR2F6, OSR2, PAWR, PBX2, PHB2, PHF20, PINX1, PPARD, PRDM4, RARA, RCOR3, RXRB, SKI, SKIL, SMAD2, SMAD4, SNAI2, SOX4, SP1, SRF, STAT2, STAT3, TBP, TCF25, TEAD3, TEAD4, TFCP2, TFDP1, TFDP2, TFE3, TMF1, USF1, USF2, VDR, VEZF1, WIZ, XBP1, ZBTB1, ZBTB4, ZFP91, ZHX1, ZMAT3, ZNF12, ZNF22, ZNF24, ZNF25, ZNF3, ZNF32, ZNF76, ZNF83, ZNF84, ZNFX1, ZZZ3

Column: 12864_2014_6787_MOESM9_ESM.xls-135g_TF-Ensembl_Gene_ID
Genes (134): AEBP2, ARNT, ATF1, ATF4, ATF7, BBX, BCL6, CDC5L, CEBPB, CEBPD, CEBPG, CEBPZ, CIC, CIZ1, CNBP, CREB3, CTCF, CXXC1, DEAF1, E2F4, EGR1, EGR2, ELF1, ELF4, ELK1, ELK3, EMX2, EPAS1, ETS1, FOS, FOSB, FOSL1, FOSL2, FOXK2, FOXP1, FUBP1, GPN1, HBP1, HDGF, HES1, HES4, HINFP, HSF1, HSF2, ID1, ID3, IRF1, IRF3, IRF9, JAZF1, JDP2, JUNB, JUND, KCMF1, KLF10, KLF16, KLF2, KLF4, KLF9, MAFF, MAFG, MAFK, MAX, MAZ, MEF2A, MEIS3, MIER1, MKX, MLX, MYC, NFIL3, NFIX, NFX1, NFYA, NFYB, NFYC, NPAS2, NR1D1, NR1H2, NR1H3, NR2C1, NR2F6, OSR2, PAWR, PBX2, PHB2, PHF20, PINX1, PPARD, PRDM4, RARA, RCOR3, RXRB, SKI, SKIL, SMAD2, SMAD4, SNAI2, SOX4, SP1, SRF, STAT2, STAT3, TBP, TCF25, TEAD3, TEAD4, TFCP2, TFDP1, TFDP2, TFE3, TMF1, USF1, USF2, VDR, VEZF1, WIZ, XBP1, ZBTB1, ZBTB4, ZFP91, ZHX1, ZMAT3, ZNF12, ZNF22, ZNF24, ZNF25, ZNF3, ZNF32, ZNF76, ZNF83, ZNF84, ZNFX1, ZZZ3
